Source: Rummagene, which extracts columns of genes from supplementary tables. Genes are given as human symbols even where the study used another organism, and not in the table's order.

Genes (6): SERPINE1 MMP3 FGF2 VEGFA MMP9 MMP13
Column: jcmm0014-1594-SD1.pdf-0-Unnamed_1
Caption: Fig S1. Efficacy of lentivectors expressing differentshRNA targeting SDF-1. Briefly, MSCs were transfected overnightwith shRNA expression vectors (obtained from Open Biosystem) usingLipofectamine 2000 and clones were selected with puromycin (2.5μg/ml). Amount of secreted SDF-1α in conditioned mediumfrom genetically modified MSCs was determined by ELISA. Data areexpressed as means ± S.E.M. of two independent measurements.Fig. S2. MEFs increase wound healing independently ofSDF-1α. (A) Full-thickness biopsies were created onthe dorsal surface of mice previously exposed to IR or not, and theeffect of intradermal injection of PBS or MEFs (four injectionssites per wound, 1 × 106 cells total) on wound healing wereanalysed. Shown are the proportions of wounds over 90%closed at day 13. (B) Wound vascularization density, asdetermined by vWF stainings, analysed 15 days after injury.Quantification of the number of vWF positive vessels per 20×field for each group is shown. Data are mean ± S.E.M.;(n = 6 sections from n = 3 mice; *P = 0.001).(C) MEFs secrete undetectable level of SDF-1α inconditioned medium compared to MSCs as determined by ELISA. Dataare expressed as means ± S.E.M. of two independent measurements. *Below detection levels.Fig. S3. Level of FGF-2 is unchanged in irradiated skin.Total RNA was collected from wounds together with surroundingmargins (day 3), and the ratios of FGF-2 RNA relative to 18Sribosomal RNA were determined by quantitative real-time PCR. Shownis the expression levels as detected in mice previously exposed toIR (black bar) compared to control non-irradiated mice (white bar).Data are mean ± S.E.M.; (n = 6).Table S1 Murine primers for quantitative real-time PCR

Paper: PMC3829023
